Paper: PMC8501630 (part 4 of 9)
Source: Rummagene, which extracts columns of genes from supplementary tables. Genes are given as human symbols even where the study used another organism, and not in the table's order.

Column: 12885_2021_8811_MOESM2_ESM.xlsx-recurrent-aberrations-ascat-fre-Unnamed_184
Caption: DNA copy number profiles with numerous recurrent alterations observed in almost all chromosomes (Fig. **2**)  Additional file 2. Recurrent aberrant regions and associated genes
Genes (18): ABHD17C CHRNB2 CNTRL ELK1 EPB41L4A EPX FCHO1 FGF5 GBE1 ICA1 IMPG1 MED9 MYOM2 PKDREJ PON3 SPO11 TAF8 ZNF236

Column: 12885_2021_8811_MOESM2_ESM.xlsx-recurrent-aberrations-ascat-fre-Unnamed_185
Caption: DNA copy number profiles with numerous recurrent alterations observed in almost all chromosomes (Fig. **2**)  Additional file 2. Recurrent aberrant regions and associated genes
Genes (18): CHTOP EMD ERAP1 ERN1 FDX2 FGG GHRL IGF2BP3 IPCEF1 METTL16 NAT1 NELFB PLA2G6 POP7 SAXO2 SRMS TAPBP ZNF407

Column: 12885_2021_8811_MOESM2_ESM.xlsx-recurrent-aberrations-ascat-fre-Unnamed_186
Caption: DNA copy number profiles with numerous recurrent alterations observed in almost all chromosomes (Fig. **2**)  Additional file 2. Recurrent aberrant regions and associated genes
Genes (17): CKS1B COL15A1 ENOX2 ERAP2 ETV4 FEM1A FHDC1 IGFBP1 IRAK1BP1 MFAP4 NAT2 PLXNB2 PPP1R9A SS18L1 TBC1D22B ZDHHC11 ZNF516

Column: 12885_2021_8811_MOESM2_ESM.xlsx-recurrent-aberrations-ascat-fre-Unnamed_187
Caption: DNA copy number profiles with numerous recurrent alterations observed in almost all chromosomes (Fig. **2**)  Additional file 2. Recurrent aberrant regions and associated genes
Genes (17): CLK2 COL27A1 ERAS ERBIN EVPL FAM174B FGF22 IGFBP3 IYD MFSD6L PMM1 PRKAR2B STAU1 TBCC ZBTB49 ZFR ZNF532

Column: 12885_2021_8811_MOESM2_ESM.xlsx-recurrent-aberrations-ascat-fre-Unnamed_188
Caption: DNA copy number profiles with numerous recurrent alterations observed in almost all chromosomes (Fig. **2**)  Additional file 2. Recurrent aberrant regions and associated genes
Genes (16): CNIH3 COL5A1 ENTREP2 ERCC6L ERCC8 EXOC7 FKBP8 GLB1 IKZF1 KATNA1 PNPLA3 PRKRIP1 STMN3 TCP11 ZBTB35 ZCCHC4

Column: 12885_2021_8811_MOESM2_ESM.xlsx-recurrent-aberrations-ascat-fre-Unnamed_189
Caption: DNA copy number profiles with numerous recurrent alterations observed in almost all chromosomes (Fig. **2**)  Additional file 2. Recurrent aberrant regions and associated genes
Genes (17): CNIH4 COQ4 DRC5 ERGIC1 ESX1 EZH1 GLT8D1 IL6 KCNQ5 MINDY2 MINK1 NEFL PNPLA5 PSMC2 STX16 ZFYVE28 ZNF622

Column: 12885_2021_8811_MOESM2_ESM.xlsx-recurrent-aberrations-ascat-fre-Unnamed_190
Caption: DNA copy number profiles with numerous recurrent alterations observed in almost all chromosomes (Fig. **2**)  Additional file 2. Recurrent aberrant regions and associated genes
Genes (16): CNST CORO2A ESM1 F8 FADS6 FNIP2 GLYCTK INHBA KHDC1 MIS12 NEFM POLDIP3 PTCD1 SULF2 TDRD6 ZNF141

Column: 12885_2021_8811_MOESM2_ESM.xlsx-recurrent-aberrations-ascat-fre-Unnamed_191
Caption: DNA copy number profiles with numerous recurrent alterations observed in almost all chromosomes (Fig. **2**)  Additional file 2. Recurrent aberrant regions and associated genes
Genes (16): CNTN2 CRAT ETF1 F8A1 FAM81A FRAS1 GMPPB INMT KIAA0408 MNT NEIL2 POLR2F PUS7 SYCP2 UBALD2 ZNF518B

Column: 12885_2021_8811_MOESM2_ESM.xlsx-recurrent-aberrations-ascat-fre-Unnamed_192
Caption: DNA copy number profiles with numerous recurrent alterations observed in almost all chromosomes (Fig. **2**)  Additional file 2. Recurrent aberrant regions and associated genes
Genes (17): COG2 CRB2 F12 F8A2 FREM3 GNAI2 INTS1 MPDU1 NKX2-6 POLR3H PVRIG RMDN3 SYS1 TEAD3 UFL1 VCF1 ZNF595

Column: 12885_2021_8811_MOESM2_ESM.xlsx-recurrent-aberrations-ascat-fre-Unnamed_193
Caption: DNA copy number profiles with numerous recurrent alterations observed in almost all chromosomes (Fig. **2**)  Additional file 2. Recurrent aberrant regions and associated genes
Genes (17): CEP162 CIAO2A COPA CREB3 F2R F9 FAM117A FRG2 GNAT1 IFT22 IQCE MPRIP NKX3-1 PPARA TAF4 TFEB ZNF718

Column: 12885_2021_8811_MOESM2_ESM.xlsx-recurrent-aberrations-ascat-fre-Unnamed_194
Caption: DNA copy number profiles with numerous recurrent alterations observed in almost all chromosomes (Fig. **2**)  Additional file 2. Recurrent aberrant regions and associated genes
Genes (18): ARFGEF3 CR1 CRPPA CTNNAL1 F2RL1 FAAH2 FSD1 FSTL5 GNL3 MYBBP1A NPM2 PPP6R2 RASA4 RETREG3 TCEA2 TJAP1 TSLIG3B ZNF721

Column: 12885_2021_8811_MOESM2_ESM.xlsx-recurrent-aberrations-ascat-fre-Unnamed_195
Caption: DNA copy number profiles with numerous recurrent alterations observed in almost all chromosomes (Fig. **2**)  Additional file 2. Recurrent aberrant regions and associated genes
Genes (17): CR1L CTSL DESI1 F2RL2 FAM171A2 FAN1 FSTL3 GOLGA4 ITGB8 MYH1 NRG1 RELN SLC60A2 TCFL5 TMEM151B VCF2 ZNF732

Column: 12885_2021_8811_MOESM2_ESM.xlsx-recurrent-aberrations-ascat-fre-Unnamed_196
Caption: DNA copy number profiles with numerous recurrent alterations observed in almost all chromosomes (Fig. **2**)  Additional file 2. Recurrent aberrant regions and associated genes
Genes (16): CR2 CTSV FABP6 FAM120C FANCI FUT3 G3BP2 GORASP1 JAZF1 KIF25 MCRIP1 MYH10 PRR5 RINT1 TFAP2C TMEM217

Column: 12885_2021_8811_MOESM2_ESM.xlsx-recurrent-aberrations-ascat-fre-Unnamed_197
Caption: DNA copy number profiles with numerous recurrent alterations observed in almost all chromosomes (Fig. **2**)  Additional file 2. Recurrent aberrant regions and associated genes
Genes (15): CRABP2 FAF2 FAM20A FBN1 FUT5 GAB1 GPD1L KBTBD2 KLHL32 MYH13 NELFCD NUDT18 PABIR2 PRR5-ARHGAP8 TMEM63B

Column: 12885_2021_8811_MOESM2_ESM.xlsx-recurrent-aberrations-ascat-fre-Unnamed_198
Caption: DNA copy number profiles with numerous recurrent alterations observed in almost all chromosomes (Fig. **2**)  Additional file 2. Recurrent aberrant regions and associated genes
Genes (17): CRB1 CYLC2 FAM114A2 FASN FBXL22 FUT6 GALNT7 GPR27 KCTD7 KPNA5 MYH2 OR4F21 PABIR3 PEDS1 PVALB RUNDC3B TNFRSF21

Column: 12885_2021_8811_MOESM2_ESM.xlsx-recurrent-aberrations-ascat-fre-Unnamed_199
Caption: DNA copy number profiles with numerous recurrent alterations observed in almost all chromosomes (Fig. **2**)  Additional file 2. Recurrent aberrant regions and associated genes
Genes (16): AMER1 CRCT1 DAB2IP FAM13B FBF1 FBXO22 FZR1 GALNTL6 GPR62 KDELR2 L3MBTL3 MYH3 RABL2B SAMD9 TNFRSF6B TOMM6

Column: 12885_2021_8811_MOESM2_ESM.xlsx-recurrent-aberrations-ascat-fre-Unnamed_200
Caption: DNA copy number profiles with numerous recurrent alterations observed in almost all chromosomes (Fig. **2**)  Additional file 2. Recurrent aberrant regions and associated genes
Genes (15): AFG1L CREB3L4 DAPK1 FAM151B FDXR GADD45B GAR1 GPX1 MYH4 PBK RAC2 RTL8A SAMD9L TNNC2 TREM1

Column: 12885_2021_8811_MOESM2_ESM.xlsx-recurrent-aberrations-ascat-fre-Unnamed_201
Caption: DNA copy number profiles with numerous recurrent alterations observed in almost all chromosomes (Fig. **2**)  Additional file 2. Recurrent aberrant regions and associated genes
Genes (16): AP5Z1 CREG1 FAM153A FEM1B FKBP10 GADD45GIP1 GC GRIP2 LAMA2 MYH8 PCM1 RANGAP1 RTL8B SEMA3A TP53RK TREM2

Column: 12885_2021_8811_MOESM2_ESM.xlsx-recurrent-aberrations-ascat-fre-Unnamed_202
Caption: DNA copy number profiles with numerous recurrent alterations observed in almost all chromosomes (Fig. **2**)  Additional file 2. Recurrent aberrant regions and associated genes
Genes (14): CRNN DBH FAM133A FES GAMT GRM2 LAMA4 MATCAP2 MYO15A PDGFRL RASD2 SEMA3C TP53TG5 TREML1

Column: 12885_2021_8811_MOESM2_ESM.xlsx-recurrent-aberrations-ascat-fre-Unnamed_203
Caption: DNA copy number profiles with numerous recurrent alterations observed in almost all chromosomes (Fig. **2**)  Additional file 2. Recurrent aberrant regions and associated genes
Genes (15): CRP DCAF10 FGF7 GATAD2A GK2 GRM7 LATS1 MYO1C NALF2 PDLIM2 RBFOX2 SEMA3D SHISAL2B TPD52L2 TREML2

Column: 12885_2021_8811_MOESM2_ESM.xlsx-recurrent-aberrations-ascat-fre-Unnamed_204
Caption: DNA copy number profiles with numerous recurrent alterations observed in almost all chromosomes (Fig. **2**)  Additional file 2. Recurrent aberrant regions and associated genes
Genes (14): CRTC2 DCAF12 FAM156A FAM169A GCDH GLRA3 GXYLT2 KLHL7 LCA5 MYOCD PEBP4 RBX1 SEMA3E TSHZ2

Column: 12885_2021_8811_MOESM2_ESM.xlsx-recurrent-aberrations-ascat-fre-Unnamed_205
Caption: DNA copy number profiles with numerous recurrent alterations observed in almost all chromosomes (Fig. **2**)  Additional file 2. Recurrent aberrant regions and associated genes
Genes (14): CSRP1 DCTN3 FAM156B FAM170A GDF1 GLRB HACL1 LANCL2 LIN28B NCOR1 PHYHIP RIBC2 SERPINE1 TUBB1

Column: 12885_2021_8811_MOESM2_ESM.xlsx-recurrent-aberrations-ascat-fre-Unnamed_206
Caption: DNA copy number profiles with numerous recurrent alterations observed in almost all chromosomes (Fig. **2**)  Additional file 2. Recurrent aberrant regions and associated genes
Genes (13): ARB2A CTSE DDX31 FAM199X GDF15 GNRHR HDAC11 LAT2 LMBRD1 PINX1 SGCE TREML4 UBE2C

Column: 12885_2021_8811_MOESM2_ESM.xlsx-recurrent-aberrations-ascat-fre-Unnamed_207
Caption: DNA copy number profiles with numerous recurrent alterations observed in almost all chromosomes (Fig. **2**)  Additional file 2. Recurrent aberrant regions and associated genes
Genes (13): CTSK FAM174A FAM3A GIPC1 GPM6A HEMK1 LFNG PIWIL2 RIGI RPL3 SH2B2 TRERF1 UBE2V1

Column: 12885_2021_8811_MOESM2_ESM.xlsx-recurrent-aberrations-ascat-fre-Unnamed_208
Caption: DNA copy number profiles with numerous recurrent alterations observed in almost all chromosomes (Fig. **2**)  Additional file 2. Recurrent aberrant regions and associated genes
Genes (14): BHLHE40 CTSS FAM193B FMN1 GIPC3 GPRIN3 HESX1 LIMK1 NDEL1 PNMA2 RPS19BP1 TENT5D TSPO2 UCKL1

Column: 12885_2021_8811_MOESM2_ESM.xlsx-recurrent-aberrations-ascat-fre-Unnamed_209
Caption: DNA copy number profiles with numerous recurrent alterations observed in almost all chromosomes (Fig. **2**)  Additional file 2. Recurrent aberrant regions and associated genes
Genes (13): COLGALT1 CYB5R1 DENND1A FAM47A FOXB1 GRIA2 HHATL INSYN2B NEURL4 PNOC RRP7A SLC12A9 TTBK1

Column: 12885_2021_8811_MOESM2_ESM.xlsx-recurrent-aberrations-ascat-fre-Unnamed_210
Caption: DNA copy number profiles with numerous recurrent alterations observed in almost all chromosomes (Fig. **2**)  Additional file 2. Recurrent aberrant regions and associated genes
Genes (12): DENND4C FAM47B FAM53C FRMD5 GMIP GRID2 HIGD1A NLGN2 POLR3D SLC25A13 TULP1 VAPB

Column: 12885_2021_8811_MOESM2_ESM.xlsx-recurrent-aberrations-ascat-fre-Unnamed_211
Caption: DNA copy number profiles with numerous recurrent alterations observed in almost all chromosomes (Fig. **2**)  Additional file 2. Recurrent aberrant regions and associated genes
Genes (14): DAP3 FAM47C FSD2 GARIN3 GNA11 GSTCD HRH1 NLRP1 PLPP5 SAMM50 SLC25A40 UBR2 WFDC10A WHRN

Column: 12885_2021_8811_MOESM2_ESM.xlsx-recurrent-aberrations-ascat-fre-Unnamed_212
Caption: DNA copy number profiles with numerous recurrent alterations observed in almost all chromosomes (Fig. **2**)  Additional file 2. Recurrent aberrant regions and associated genes
Genes (13): ACKR1 BLTP3A DIRAS2 FAM81B FMNL1 FSIP1 GNA15 GUCY1A1 NT5M PPP1R3B SBF1 SLC26A3 WFDC10B

Column: 12885_2021_8811_MOESM2_ESM.xlsx-recurrent-aberrations-ascat-fre-Unnamed_213
Caption: DNA copy number profiles with numerous recurrent alterations observed in almost all chromosomes (Fig. **2**)  Additional file 2. Recurrent aberrant regions and associated genes
Genes (14): DARS2 FAT2 FN3K FURIN GNG7 GUCY1B1 HTR1F NTN1 PPP2CB SCO2 SLC26A4 SUPT20HL2 UNC5CL WFDC11

Column: 12885_2021_8811_MOESM2_ESM.xlsx-recurrent-aberrations-ascat-fre-Unnamed_214
Caption: DNA copy number profiles with numerous recurrent alterations observed in almost all chromosomes (Fig. **2**)  Additional file 2. Recurrent aberrant regions and associated genes
Genes (14): DCAF6 DMRT1 FAM50A FBLL1 FN3KRP GABPB1 GPR108 HYAL1 NUP88 PPP2R2A SCUBE1 SLC26A5 USP49 WFDC12

Column: 12885_2021_8811_MOESM2_ESM.xlsx-recurrent-aberrations-ascat-fre-Unnamed_215
Caption: DNA copy number profiles with numerous recurrent alterations observed in almost all chromosomes (Fig. **2**)  Additional file 2. Recurrent aberrant regions and associated genes
Genes (15): DCAF8 DMRT2 FBN2 FOXJ1 GABRA5 GPX4 GYPA HYAL2 NXN PPP3CC SELENOO SMURF1 TMEM255A VEGFA WFDC13

Column: 12885_2021_8811_MOESM2_ESM.xlsx-recurrent-aberrations-ascat-fre-Unnamed_216
Caption: DNA copy number profiles with numerous recurrent alterations observed in almost all chromosomes (Fig. **2**)  Additional file 2. Recurrent aberrant regions and associated genes
Genes (14): DCST1 DMRT3 FAM9A FBXL17 FOXK2 GABRB3 GRIN3B GYPB HYAL3 ODF4 PLPBP SPDYE2 VPS52 WFDC2

Column: 12885_2021_8811_MOESM2_ESM.xlsx-recurrent-aberrations-ascat-fre-Unnamed_217
Caption: DNA copy number profiles with numerous recurrent alterations observed in almost all chromosomes (Fig. **2**)  Additional file 2. Recurrent aberrant regions and associated genes
Genes (14): DCST2 DMRTA1 FAM9B FSCN2 GABRG3 GTF2F1 GYPE IFRD2 OR1A1 PRSS55 SERHL2 SPDYE3 WDR46 WFDC3

Column: 12885_2021_8811_MOESM2_ESM.xlsx-recurrent-aberrations-ascat-fre-Unnamed_218
Caption: DNA copy number profiles with numerous recurrent alterations observed in almost all chromosomes (Fig. **2**)  Additional file 2. Recurrent aberrant regions and associated genes
Genes (14): DDR2 DNAI1 FAM9C FBXO38 FTSJ3 GALK2 GTPBP3 H2AZ1 IL17RB OR1A2 PSD3 SGSM3 SRI WFDC5

Column: 12885_2021_8811_MOESM2_ESM.xlsx-recurrent-aberrations-ascat-fre-Unnamed_219
Caption: DNA copy number profiles with numerous recurrent alterations observed in almost all chromosomes (Fig. **2**)  Additional file 2. Recurrent aberrant regions and associated genes
Genes (14): DDX59 DNAJA1 FANCB FBXW11 FZD2 GANC GZMM HADH IL17RC OR1D2 PTK2B SH3BP1 SRPK2 WFDC6

Column: 12885_2021_8811_MOESM2_ESM.xlsx-recurrent-aberrations-ascat-fre-Unnamed_220
Caption: DNA copy number profiles with numerous recurrent alterations observed in almost all chromosomes (Fig. **2**)  Additional file 2. Recurrent aberrant regions and associated genes
Genes (14): DEDD DNAJB5 FATE1 FCHO2 G6PC1 GATM HAND2 HAPLN4 IL17RD OR1D5 PURG SHANK3 SRRT WFDC8

Column: 12885_2021_8811_MOESM2_ESM.xlsx-recurrent-aberrations-ascat-fre-Unnamed_221
Caption: DNA copy number profiles with numerous recurrent alterations observed in almost all chromosomes (Fig. **2**)  Additional file 2. Recurrent aberrant regions and associated genes
Genes (14): DEGS1 DNAJC25 FCHSD1 FGD1 G6PC3 GCHFR HAUS8 HELQ IL17RE OR1E1 R3HCC1 SHISA8 STAG3 WFDC9

Column: 12885_2021_8811_MOESM2_ESM.xlsx-recurrent-aberrations-ascat-fre-Unnamed_222
Caption: DNA copy number profiles with numerous recurrent alterations observed in almost all chromosomes (Fig. **2**)  Additional file 2. Recurrent aberrant regions and associated genes
Genes (14): DENND1B DNLZ FEM1C FGF13 GAA GCNT3 HCN2 HELT IL5RA LRP12 OR1G1 RAB11FIP1 SLC16A8 STEAP1

Column: 12885_2021_8811_MOESM2_ESM.xlsx-recurrent-aberrations-ascat-fre-Unnamed_223
Caption: DNA copy number profiles with numerous recurrent alterations observed in almost all chromosomes (Fig. **2**)  Additional file 2. Recurrent aberrant regions and associated genes
Genes (14): DENND4B DNM1 FER FGF16 GALK1 GCOM1 HDGFL2 HERC3 IMPDH2 LRRC14 OR3A1 RBPMS SLC25A17 STEAP2

Column: 12885_2021_8811_MOESM2_ESM.xlsx-recurrent-aberrations-ascat-fre-Unnamed_224
Caption: DNA copy number profiles with numerous recurrent alterations observed in almost all chromosomes (Fig. **2**)  Additional file 2. Recurrent aberrant regions and associated genes
Genes (15): DHX9 DOCK8 FGF1 FHL1 GALR2 GJD2 HERC5 HMG20B IP6K1 LRRC24 OR3A2 REEP4 SMC1B STEAP4 XPO5

Column: 12885_2021_8811_MOESM2_ESM.xlsx-recurrent-aberrations-ascat-fre-Unnamed_225
Caption: DNA copy number profiles with numerous recurrent alterations observed in almost all chromosomes (Fig. **2**)  Additional file 2. Recurrent aberrant regions and associated genes
Genes (15): ARHGAP45 DNAAF11 DOLK FGF18 GAST GLCE HERC6 IP6K2 MIEF1 OR3A3 RHOBTB2 SYPL1 UTP25 VEGFD YIPF3

Column: 12885_2021_8811_MOESM2_ESM.xlsx-recurrent-aberrations-ascat-fre-Unnamed_226
Caption: DNA copy number profiles with numerous recurrent alterations observed in almost all chromosomes (Fig. **2**)  Additional file 2. Recurrent aberrant regions and associated genes
Genes (14): DISC1 DOLPP1 FGFR4 GCGR GLDN HHIP HNRNPM IQCF1 PPP1R42 RNF122 SOX10 TAC1 YTHDF1 ZBTB22

Column: 12885_2021_8811_MOESM2_ESM.xlsx-recurrent-aberrations-ascat-fre-Unnamed_227
Caption: DNA copy number profiles with numerous recurrent alterations observed in almost all chromosomes (Fig. **2**)  Additional file 2. Recurrent aberrant regions and associated genes
Genes (13): DPM2 GDPD1 GNB5 HMGB2 HOMER3 IQCF2 LRRC69 OVCA2 RP1L1 SREBF2 TAF6 ZBP1 ZBTB9

Column: 12885_2021_8811_MOESM2_ESM.xlsx-recurrent-aberrations-ascat-fre-Unnamed_228
Caption: DNA copy number profiles with numerous recurrent alterations observed in almost all chromosomes (Fig. **2**)  Additional file 2. Recurrent aberrant regions and associated genes
Genes (13): DISP1 DPP7 GFAP GOLGA6A HNRNPD HOOK2 IQCF3 LRRCC1 P2RX1 SSTR3 TECPR1 ZBTB46 ZFAND3

Column: 12885_2021_8811_MOESM2_ESM.xlsx-recurrent-aberrations-ascat-fre-Unnamed_229
Caption: DNA copy number profiles with numerous recurrent alterations observed in almost all chromosomes (Fig. **2**)  Additional file 2. Recurrent aberrant regions and associated genes
Genes (14): ECM2 FLNA GGA3 GOLGA6C HNRNPDL HSD11B1L IQCF5 LY6D P2RX5 SCARA3 ST13 TFPI2 ZFP64 ZNF318

Column: 12885_2021_8811_MOESM2_ESM.xlsx-recurrent-aberrations-ascat-fre-Unnamed_230
Caption: DNA copy number profiles with numerous recurrent alterations observed in almost all chromosomes (Fig. **2**)  Additional file 2. Recurrent aberrant regions and associated genes
Genes (15): DNAH14 EDF1 FMR1 GH1 GOLGA6L10 HPGD HSH2D IQCF6 LY6E PAFAH1B1 SCARA5 SULT4A1 TFR2 ZGPAT ZNF76

Column: 12885_2021_8811_MOESM2_ESM.xlsx-recurrent-aberrations-ascat-fre-Unnamed_231
Caption: DNA copy number profiles with numerous recurrent alterations observed in almost all chromosomes (Fig. **2**)  Additional file 2. Recurrent aberrant regions and associated genes
Genes (12): DNM3 EGFL7 GH2 HPGDS ICAM1 IQSEC1 LY6H PELP1 SFTPC SUN2 THAP5 ZMYND8

Column: 12885_2021_8811_MOESM2_ESM.xlsx-recurrent-aberrations-ascat-fre-Unnamed_232
Caption: DNA copy number profiles with numerous recurrent alterations observed in almost all chromosomes (Fig. **2**)  Additional file 2. Recurrent aberrant regions and associated genes
Genes (14): DPM3 EHMT1 FMR1NB GHDC GOLGA6L7 HPSE ICAM3 IRAK2 LY6K PEMT SGCZ SYNGR1 TMEM130 ZNF217

Column: 12885_2021_8811_MOESM2_ESM.xlsx-recurrent-aberrations-ascat-fre-Unnamed_233
Caption: DNA copy number profiles with numerous recurrent alterations observed in almost all chromosomes (Fig. **2**)  Additional file 2. Recurrent aberrant regions and associated genes
Genes (14): DPT ELAVL2 FOXO4 GIP GOLGA6L9 HSD17B11 ICAM4 ITGA9 LY96 PER1 PRAG1 TAB1 TMEM168 ZNF334

Column: 12885_2021_8811_MOESM2_ESM.xlsx-recurrent-aberrations-ascat-fre-Unnamed_234
Caption: DNA copy number profiles with numerous recurrent alterations observed in almost all chromosomes (Fig. **2**)  Additional file 2. Recurrent aberrant regions and associated genes
Genes (14): DSTYK ENDOG FOXP3 GJC1 GOLGA8A HSD17B13 ICAM5 ITIH1 LPAR6 LYNX1 PFAS SH2D4A TBC1D22A ZNF335

Column: 12885_2021_8811_MOESM2_ESM.xlsx-recurrent-aberrations-ascat-fre-Unnamed_235
Caption: DNA copy number profiles with numerous recurrent alterations observed in almost all chromosomes (Fig. **2**)  Additional file 2. Recurrent aberrant regions and associated genes
Genes (14): DTL ENG FOXR2 GNA13 HSPA4L IER2 ITIH3 LRCH1 LYPD2 PFN1 SLC18A1 TCF20 TRIM4 ZNF512B

Column: 12885_2021_8811_MOESM2_ESM.xlsx-recurrent-aberrations-ascat-fre-Unnamed_236
Caption: DNA copy number profiles with numerous recurrent alterations observed in almost all chromosomes (Fig. **2**)  Additional file 2. Recurrent aberrant regions and associated genes
Genes (16): DUSP10 ENHO FLT4 FRMD7 GNGT2 GOLGA8F HTN1 IFI30 ITIH4 MAB21L1 MAF1 PHF23 SLC25A37 TEF TRIM56 ZNF831

Column: 12885_2021_8811_MOESM2_ESM.xlsx-recurrent-aberrations-ascat-fre-Unnamed_237
Caption: DNA copy number profiles with numerous recurrent alterations observed in almost all chromosomes (Fig. **2**)  Additional file 2. Recurrent aberrant regions and associated genes
Genes (15): DUSP12 ENTPD2 FNDC9 FRMPD3 GOSR2 HTN3 IL12RB1 ITPR1 MAFA MBNL2 PIGL SLC39A14 TMEM184B TRIP6 ZNFX1

Column: 12885_2021_8811_MOESM2_ESM.xlsx-recurrent-aberrations-ascat-fre-Unnamed_238
Caption: DNA copy number profiles with numerous recurrent alterations observed in almost all chromosomes (Fig. **2**)  Additional file 2. Recurrent aberrant regions and associated genes
Genes (14): DUSP23 ENTPD8 FNIP1 FRMPD4 GPATCH8 IBSP IL27RA JAGN1 MAL2 MCF2L PIK3R5 SLC7A2 TMPRSS6 TRRAP

Column: 12885_2021_8811_MOESM2_ESM.xlsx-recurrent-aberrations-ascat-fre-Unnamed_239
Caption: DNA copy number profiles with numerous recurrent alterations observed in almost all chromosomes (Fig. **2**)  Additional file 2. Recurrent aberrant regions and associated genes
Genes (14): EPB41L4B FOXD1 FTHL17 GPR142 GPR176 ILF3 JCHAIN KAT2B MAPK15 PIK3R6 SORBS3 TNFRSF13C TSC22D4 ZSWIM1

Column: 12885_2021_8811_MOESM2_ESM.xlsx-recurrent-aberrations-ascat-fre-Unnamed_240
Caption: DNA copy number profiles with numerous recurrent alterations observed in almost all chromosomes (Fig. **2**)  Additional file 2. Recurrent aberrant regions and associated genes
Genes (15): ERMP1 FOXI1 FTSJ1 GPRC5C GRAMD2A HACL2 IL15 KLHL40 MATN2 MED4 PIRT SOX7 TNRC6B UFSP1 ZSWIM3

Column: 12885_2021_8811_MOESM2_ESM.xlsx-recurrent-aberrations-ascat-fre-Unnamed_241
Caption: DNA copy number profiles with numerous recurrent alterations observed in almost all chromosomes (Fig. **2**)  Additional file 2. Recurrent aberrant regions and associated genes
Genes (15): DYRK3 ERP44 FST FUNDC1 GPS1 GREM1 IL2 INSL3 KBTBD8 MED30 METTL21C PITPNA SPAG11B TOB2 VGF

Column: 12885_2021_8811_MOESM2_ESM.xlsx-recurrent-aberrations-ascat-fre-Unnamed_242
Caption: DNA copy number profiles with numerous recurrent alterations observed in almost all chromosomes (Fig. **2**)  Additional file 2. Recurrent aberrant regions and associated genes
Genes (12): ECM1 FSTL4 FUNDC2 GRB2 IL21 INSR KCNH8 MIPEP PITPNM3 SLC33A2 STAR TOM1

Column: 12885_2021_8811_MOESM2_ESM.xlsx-recurrent-aberrations-ascat-fre-Unnamed_243
Caption: DNA copy number profiles with numerous recurrent alterations observed in almost all chromosomes (Fig. **2**)  Additional file 2. Recurrent aberrant regions and associated genes
Genes (13): CXCL8 EDARADD EXD3 FTMT G6PD GRIN2C GTF2A2 ISYNA1 KCTD6 MMP16 PLD2 STC1 TOMM22

Column: 12885_2021_8811_MOESM2_ESM.xlsx-recurrent-aberrations-ascat-fre-Unnamed_244
Caption: DNA copy number profiles with numerous recurrent alterations observed in almost all chromosomes (Fig. **2**)  Additional file 2. Recurrent aberrant regions and associated genes
Genes (14): EDEM3 EXOSC2 G3BP1 GAB3 GRN HAPLN3 ING2 KIAA1143 MLNR MRPL13 NMRK2 PLD6 STMN4 TRABD

Column: 12885_2021_8811_MOESM2_ESM.xlsx-recurrent-aberrations-ascat-fre-Unnamed_245
Caption: DNA copy number profiles with numerous recurrent alterations observed in almost all chromosomes (Fig. **2**)  Additional file 2. Recurrent aberrant regions and associated genes
Genes (13): DRC8 EXOSC3 GABRA1 GABRA3 H3-3B HAUS2 INPP4B IZUMO4 KIF15 MPHOSPH8 MRPS28 PLSCR3 TRIOBP

Column: 12885_2021_8811_MOESM2_ESM.xlsx-recurrent-aberrations-ascat-fre-Unnamed_246
Caption: DNA copy number profiles with numerous recurrent alterations observed in almost all chromosomes (Fig. **2**)  Additional file 2. Recurrent aberrant regions and associated genes
Genes (16): EEIG1 EFNA1 GABRA6 GABRE HAP1 HCN4 INTS12 JAK3 KIF9 LPA MRPL57 MSC PMP22 TEX15 TRMU ZAN

Column: 12885_2021_8811_MOESM2_ESM.xlsx-recurrent-aberrations-ascat-fre-Unnamed_247
Caption: DNA copy number profiles with numerous recurrent alterations observed in almost all chromosomes (Fig. **2**)  Additional file 2. Recurrent aberrant regions and associated genes
Genes (15): ABHD17B EFNA3 GABRB2 GABRQ HCRT HDC INTU JSRP1 KLHDC8B MRPS31 MTBP POLR2A SARAF TSPO ZCWPW1

Column: 12885_2021_8811_MOESM2_ESM.xlsx-recurrent-aberrations-ascat-fre-Unnamed_248
Caption: DNA copy number profiles with numerous recurrent alterations observed in almost all chromosomes (Fig. **2**)  Additional file 2. Recurrent aberrant regions and associated genes
Genes (16): EFNA4 FAM120A GABRG2 GAGE1 HDAC5 HDDC3 IRF2 JUNB KLHL18 LRP11 MTDH MTIF3 PRPF8 TNFRSF10A TST ZKSCAN1

Column: 12885_2021_8811_MOESM2_ESM.xlsx-recurrent-aberrations-ascat-fre-Unnamed_249
Caption: DNA copy number profiles with numerous recurrent alterations observed in almost all chromosomes (Fig. **2**)  Additional file 2. Recurrent aberrant regions and associated genes
Genes (16): EGLN1 FAM120AOS GABRP GAGE7 HDGFL3 HEATR6 JUND KRABD1 LTV1 MTERF3 MTMR6 PRPSAP2 TMEM131L TNFRSF10B TTC38 ZKSCAN5

Column: 12885_2021_8811_MOESM2_ESM.xlsx-recurrent-aberrations-ascat-fre-Unnamed_250
Caption: DNA copy number profiles with numerous recurrent alterations observed in almost all chromosomes (Fig. **2**)  Additional file 2. Recurrent aberrant regions and associated genes
Genes (16): BLTP1 EIF2D GALNT10 GATA1 HELZ HERC1 KANK2 LAMB2 LYRM2 MTFR1 MTRF1 PABIR1 PSMB6 TNFRSF10C TTLL1 ZNF277

Column: 12885_2021_8811_MOESM2_ESM.xlsx-recurrent-aberrations-ascat-fre-Unnamed_251
Caption: DNA copy number profiles with numerous recurrent alterations observed in almost all chromosomes (Fig. **2**)  Additional file 2. Recurrent aberrant regions and associated genes
Genes (15): CFAP97 ELF3 GAPT GDI1 HERC2 HEXD KANK3 MAN1A1 MTSS1 MTUS2 MVB12B RABEP1 TNFRSF10D TTLL12 ZNF3

Column: 12885_2021_8811_MOESM2_ESM.xlsx-recurrent-aberrations-ascat-fre-Unnamed_252
Caption: DNA copy number profiles with numerous recurrent alterations observed in almost all chromosomes (Fig. **2**)  Additional file 2. Recurrent aberrant regions and associated genes
Genes (15): ELK4 GCNT4 GDPD2 HEXIM1 KCNN1 KLHL2 LARS2 MANEA MYBL1 MYCBP2 NIBAN2 RAI1 TNKS TUBGCP6 ZNF394

Column: 12885_2021_8811_MOESM2_ESM.xlsx-recurrent-aberrations-ascat-fre-Unnamed_253
Caption: DNA copy number profiles with numerous recurrent alterations observed in almost all chromosomes (Fig. **2**)  Additional file 2. Recurrent aberrant regions and associated genes
Genes (15): ENAH GDF9 GEMIN8 HEXIM2 KDM4B KLHL8 LHFPL4 MAP3K4 MYC MYO16 RANGRF SAXO1 TRIM35 TXN2 ZSCAN25

Column: 12885_2021_8811_MOESM2_ESM.xlsx-recurrent-aberrations-ascat-fre-Unnamed_254
Caption: DNA copy number profiles with numerous recurrent alterations observed in almost all chromosomes (Fig. **2**)  Additional file 2. Recurrent aberrant regions and associated genes
Genes (15): ENSA FAM163B GEMIN5 GJB1 HEXA HGS KEAP1 KLKB1 LIMD1 MAP3K5 MZT1 RAP1GAP2 TUSC3 TYMP ZNF655

Column: 12885_2021_8811_MOESM2_ESM.xlsx-recurrent-aberrations-ascat-fre-Unnamed_255
Caption: DNA copy number profiles with numerous recurrent alterations observed in almost all chromosomes (Fig. **2**)  Additional file 2. Recurrent aberrant regions and associated genes
Genes (16): CIMIP2A EPHX1 GFM2 GK HIGD1B HIGD2B KHSRP LAMTOR3 LMCD1 MAP3K7 N4BP2L1 NAPRT RASD1 UBXN8 UPK3A ZNF789

Column: 12885_2021_8811_MOESM2_ESM.xlsx-recurrent-aberrations-ascat-fre-Unnamed_256
Caption: DNA copy number profiles with numerous recurrent alterations observed in almost all chromosomes (Fig. **2**)  Additional file 2. Recurrent aberrant regions and associated genes
Genes (15): CAMSAP3 CIMIP2B EPRS1 GFPT2 GLA HMG20A LARP1B LMOD3 MAP7 N4BP2L2 NBN RCVRN UNC5D WBP2NL ZNF804B
